Paper: PMC12775076
Source: Rummagene, which extracts columns of genes from supplementary tables. Genes are given as human symbols even where the study used another organism, and not in the table's order.

Column: 41537_2025_Article_709.nxml-Table_3-mRNA; 41537_2025_709_MOESM1_ESM.docx-1-mRNA; 41537_2025_709_MOESM1_ESM.docx-2-mRNA; 41537_2025_709_MOESM1_ESM.docx-3-mRNA; 41537_2025_709_MOESM1_ESM.docx-5-mRNA; and 2 more
Genes (8): CREB5, DUSP1, GNG10, GNG7, MAPK13, PPP1CB, PPP3R1, PRKACA

Column: 41537_2025_709_MOESM1_ESM.docx-0-mRNA
Genes (7): DUSP1, GNG10, GNG7, MAPK13, PPP1CB, PPP3R1, PRKACA
